Paper: PMC9983273
Source: Rummagene, which extracts columns of genes from supplementary tables. Genes are given as human symbols even where the study used another organism, and not in the table's order.

Column: 13148_2023_1454_MOESM2_ESM.xlsx-Suppl_Table_2-Supplementary_Table_2_Primers_for_RT-qPCR
Caption: Cell pellets were collected using 0.**2**  Additional file 2: Table S1 Antibodies used in this study. Table S2 Primers for RT-qPCR
Genes (11): ATF4, BBC3, CHAC1, DDIT3, DNMT1, DNMT3A, DNMT3B, GPX4, PMAIP1, SLC7A11, TET1
